Paper: PMC10322841 (part 1 of 2)
Source: Rummagene, which extracts columns of genes from supplementary tables. Genes are given as human symbols even where the study used another organism, and not in the table's order.

Column: 41598_2023_38117_MOESM7_ESM.pdf-0-Unnamed_0
Caption: (|R| > 0.6, p < 0.01, Supplementary Fig. 1A–C and Additional file 1: Table **S2**)  Supplementary Table S2
Genes (30): ANLN, ASPM, BRCA1, DBF4, DEPDC1, DEPDC1B, E2F2, FIRRM, GTSE1, HMMR, MCM10, MCM2, MCM6, MTHFD2, NCAPD2, NDC1, NDC80, ORC1, POLA2, PRR11, R3HDM1, RAD51, RBL1, SPAG5, SPDL1, TACC3, TRIP13, UBE2T, UNG, WDR62

Column: 41598_2023_38117_MOESM7_ESM.pdf-0-Unnamed_1
Caption: (|R| > 0.6, p < 0.01, Supplementary Fig. 1A–C and Additional file 1: Table **S2**)  Supplementary Table S2
Genes (28): A2M, ABCA6, ABCA8, ABCA9, ABCB6, ABI3BP, ABLIM1, ABLIM3, ACACB, ACADL, ACKR1, ACTN2, ACVRL1, ADAM12, ADAMTS15, ADAMTS8, ADAMTSL3, ADARB1, ADCY4, ADH1B, ADHFE1, ADIRF, ADRB1, ADRB2, AFF3, AGER, AGTPBP1, AGTR1

Column: 41598_2023_38117_MOESM7_ESM.pdf-0-Unnamed_2
Caption: (|R| > 0.6, p < 0.01, Supplementary Fig. 1A–C and Additional file 1: Table **S2**)  Supplementary Table S2
Genes (30): AARSD1, ABCA6, ABCA8, ABCE1, ABCF2, ABI3BP, ABTB1, ACACB, ACADL, ACLY, ACTL6A, ADAMTS8, ADCY4, ADH1A, ADH1B, ADH1C, ADRB2, ADSL, AGER, AGMAT, AGRP, AHCY, AIMP2, AK1, AKAP13, ALDH18A1, ALDH2, ALG10, ALG3, ALOX5

Column: 41598_2023_38117_MOESM7_ESM.pdf-0-Unnamed_3
Caption: (|R| > 0.6, p < 0.01, Supplementary Fig. 1A–C and Additional file 1: Table **S2**)  Supplementary Table S2
Genes (30): ANLN, ASPM, AURKA, BIRC5, BRCA1, CDC45, CDC6, CENPM, CLSPN, DEPDC1, DEPDC1B, FIRRM, GTSE1, HMMR, KIF4A, MCM10, MCM2, MCM6, NCAPD2, NDC80, ORC1, ORC6, R3HDM1, RAD51, RAD54L, SPAG5, TACC3, TPX2, TRIP13, UBE2T

Column: 41598_2023_38117_MOESM7_ESM.pdf-0-Unnamed_4
Caption: (|R| > 0.6, p < 0.01, Supplementary Fig. 1A–C and Additional file 1: Table **S2**)  Supplementary Table S2
Genes (24): C16orf89, CTSE, CYP4B1, FGB, FOLR1, GGTLC1, MYBL2, NAPSA, PEBP4, PGC, PIGR, SCGB1A1, SCGB3A1, SCGB3A2, SFTA2, SFTPA1, SFTPA2, SFTPB, SFTPC, SFTPD, SUSD2, TOP2A, TPX2, UBE2C

Column: 41598_2023_38117_MOESM7_ESM.pdf-0-Unnamed_5
Caption: (|R| > 0.6, p < 0.01, Supplementary Fig. 1A–C and Additional file 1: Table **S2**)  Supplementary Table S2
Genes (16): C16orf89, CYP4B1, FOLR1, GGTLC1, MYBL2, NAPSA, PEBP4, PGC, SCGB3A1, SFTPB, SFTPC, SFTPD, SUSD2, TOP2A, TPX2, UBE2C

Column: 41598_2023_38117_MOESM7_ESM.pdf-1-RAD54L
Caption: (|R| > 0.6, p < 0.01, Supplementary Fig. 1A–C and Additional file 1: Table **S2**)  Supplementary Table S2
Genes (42): ASF1B, AURKA, BIRC5, CCNE1, CDC45, CDC6, CDC7, CDCA3, CDKN3, CENPI, CENPM, CLSPN, E2F1, EFTUD2, EZH2, FBXO5, FOXM1, GINS1, GMNN, KIF20A, KIF4A, KPNB1, LMNB1, MCM4, MSH2, MYBL2, NCAPG, NEIL3, OIP5, ORC6, POLE2, POP1, PSMD11, RAD51AP1, RFC5, SACK1D, TIMELESS, TPX2, TTK, UBE2S, VRK1, WDR76

Column: 41598_2023_38117_MOESM7_ESM.pdf-1-AHCY
Caption: (|R| > 0.6, p < 0.01, Supplementary Fig. 1A–C and Additional file 1: Table **S2**)  Supplementary Table S2
Genes (42): AIMP2, AKAP12, AKR1A1, AKT3, ALDH18A1, ALDH2, ALDOA, ALG1, ALG3, ALG8, ALS2CL, AMOTL1, AMOTL2, ANAPC11, ANGPT1, ANGPTL1, ANKRD22, ANKRD29, ANKRD44, ANKS1A, ANLN, ANO6, ANXA11, AOC3, AOX1, APEX1, AQP1, AQP4, ARGLU1, ARHGAP21, ARHGAP29, ARHGAP31, ARHGAP44, ARHGAP6, ARHGEF19, ARHGEF26, ARHGEF3, ARHGEF39, ARHGEF6, ARRB1, ART4, NAXE

Column: 41598_2023_38117_MOESM7_ESM.pdf-1-AMICA1
Caption: (|R| > 0.6, p < 0.01, Supplementary Fig. 1A–C and Additional file 1: Table **S2**)  Supplementary Table S2
Genes (40): ANAPC11, ANKLE2, ANLN, ANP32E, AOC3, ARHGAP11A, ARHGAP11B, ARHGAP31, ARHGEF17, ARL5B, ARMC10, ASAP3, ASF1B, ASPM, ATAD2, ATAD5, ATIC, ATP1A2, ATP1B2, ATP5MC1, AURKA, AURKB, AVL9, B3GNT4, B4GALT2, BAIAP2L1, BARD1, BCCIP, BCL2L12, BCO2, BEND7, BIRC5, BLM, BOLA3, BOP1, BORA, BRCA1, BRCA2, BRIP1, EIF4EBP3

Column: 41598_2023_38117_MOESM7_ESM.pdf-1-POLE2
Caption: (|R| > 0.6, p < 0.01, Supplementary Fig. 1A–C and Additional file 1: Table **S2**)  Supplementary Table S2
Genes (42): ASF1B, CCNB1, CCNE1, CDC20, CDCA3, CDCA8, CDKN3, CENPA, CENPF, CENPI, CENPK, CENPL, DLGAP5, E2F1, E2F8, ECT2, EZH2, FIGNL1, FOXM1, GINS1, GINS2, GMNN, HELLS, HJURP, KIF14, KIF20A, LMNB1, MCM4, MCM8, MND1, MYBL2, NCAPG, NEK2, OIP5, PAICS, PIMREG, PPAT, RAD51AP1, STIL, TIMELESS, TTK, ZWINT

Column: 41598_2023_38117_MOESM7_ESM.pdf-2-TARS
Caption: (|R| > 0.6, p < 0.01, Supplementary Fig. 1A–C and Additional file 1: Table **S2**)  Supplementary Table S2
Genes (43): CCNB1, CDC20, CDCA8, CDK2, CENPA, CENPF, CENPK, CENPL, CKAP2, CSE1L, DKC1, DLGAP5, E2F8, ECT2, ESPL1, FIGNL1, GINS2, HELLS, HJURP, HROB, KIF14, KIF18A, KNSTRN, MASTL, MCM8, MND1, MSH6, NCAPH, NEK2, NOL11, NUP155, PAICS, PIMREG, PKMYT1, PPAT, PSMC3IP, PSRC1, RFC3, STIL, STMN1, TMPO, TROAP, ZWINT

Column: 41598_2023_38117_MOESM7_ESM.pdf-2-ASF1B
Caption: (|R| > 0.6, p < 0.01, Supplementary Fig. 1A–C and Additional file 1: Table **S2**)  Supplementary Table S2
Genes (41): ADGRB3, ASPA, ASPM, ATAD2, ATAD5, ATIC, ATOH8, ATP10B, ATP1A2, ATP5MC1, AUNIP, AURKA, AURKB, AVL9, B3GNT3, B4GALT2, B4GALT7, BARD1, BCHE, BCL2L12, BCL2L15, BCL9, BDH1, BDNF, BIRC5, BMP2, BMPER, BNIP2, BOLA3, BORA, BPHL, BRAT1, BRCA1, BRCA2, BRIP1, BTG1, BTNL9, BUB1, BUB1B, BZW2, TMEM273

Column: 41598_2023_38117_MOESM7_ESM.pdf-2-BRIX1
Caption: (|R| > 0.6, p < 0.01, Supplementary Fig. 1A–C and Additional file 1: Table **S2**)  Supplementary Table S2
Genes (38): ADIRF, AUNIP, BTG2, BTNL9, BUB1, BUB1B, BUB3, BYSL, BZW1, BZW2, C10orf67, C11orf24, C14orf132, C17orf58, C17orf75, C1QTNF7, C1orf74, CNOT11, DDIAS, DNAAF9, EPOP, FAAP24, FIRRM, KICS2, KNOP1, KNSTRN, MCEMP1, PARPBP, RAB5IF, RGCC, RHEX, RHNO1, TEDC2, TEX30, TICRR, TOP6BL, UQCC3, UQCC6

Column: 41598_2023_38117_MOESM7_ESM.pdf-2-TROAP
Caption: (|R| > 0.6, p < 0.01, Supplementary Fig. 1A–C and Additional file 1: Table **S2**)  Supplementary Table S2
Genes (43): ATAD2, BARD1, BORA, BUB1B, CCNA2, CCNB2, CCNF, CDC25C, CDCA5, CENPE, CENPH, CENPO, CEP55, CHAF1B, CHEK1, CKAP2, DNA2, DSCC1, DTL, ESPL1, FANCD2, FANCI, GINS4, KIF11, KIF15, KIF23, KIF2C, MIS18A, MKI67, NCAPD3, NCAPG2, NUF2, NUSAP1, PLK4, RACGAP1, RECQL4, SGO2, SKA1, SPC24, SPC25, SUV39H2, TCF19, TEDC2

Column: 41598_2023_38117_MOESM7_ESM.pdf-3-BORA
Caption: (|R| > 0.6, p < 0.01, Supplementary Fig. 1A–C and Additional file 1: Table **S2**)  Supplementary Table S2
Genes (43): ATAD2, BARD1, BUB1B, CCNA2, CDCA5, CENPE, CENPH, CENPO, CENPU, CEP55, CHEK1, CTSV, DENR, DNA2, DSCC1, DSN1, DTL, EME1, FANCD2, FANCI, GAS2L3, GINS4, INCENP, KIF11, KIF20B, KIF23, KIF2C, MKI67, MTFR2, NCAPD3, NCAPG2, NUF2, NUP205, NUSAP1, PLK4, PRIM2, SASS6, SKA1, SKP2, SMC2, SPC25, SUV39H2, TCF19

Column: 41598_2023_38117_MOESM7_ESM.pdf-3-C10orf35
Caption: (|R| > 0.6, p < 0.01, Supplementary Fig. 1A–C and Additional file 1: Table **S2**)  Supplementary Table S2
Genes (43): ATP5MJ, C11orf24, C14orf132, C1QTNF2, C1QTNF6, C1QTNF7, C1orf21, C1orf74, C5orf34, C5orf46, C7, C8orf88, CA3, CA4, CAB39L, CABLES2, CACNA1C, CACNA2D2, CACNB2, CALCOCO1, CANT1, CASKIN2, CASP12, CAV1, CAV2, CBFA2T3, CBX7, CCBE1, CCDC137, DNAAF9, ECRG4, FAAP24, FIRRM, KNL1, METTL26, NICOL1, NOPCHAP1, RIOX1, RTRAF, SPRING1, TEDC2, TOP6BL, VSIR

Column: 41598_2023_38117_MOESM7_ESM.pdf-3-C2orf40
Caption: (|R| > 0.6, p < 0.01, Supplementary Fig. 1A–C and Additional file 1: Table **S2**)  Supplementary Table S2
Genes (40): ARHGEF39, C5orf22, C5orf34, C8orf76, CA4, CACNA2D2, CAD, CALCOCO1, CALCRL, CAPN3, CARD16, CARS1, CASS4, CASZ1, CAT, CBFA2T3, CBX3, CBX7, CCDC137, CCDC138, CCDC167, CCDC180, CCNA2, CCNB1, CCNB2, CCNE1, CEP15, CMSS1, COA1, EFCC1, FAM229B, KNL1, MIX23, MPLKIP, NICOL1, SAPCD2, SGF29, SPDL1, TMEM267, ZGRF1

Column: 41598_2023_38117_MOESM7_ESM.pdf-3-RFC4
Caption: (|R| > 0.6, p < 0.01, Supplementary Fig. 1A–C and Additional file 1: Table **S2**)  Supplementary Table S2
Genes (42): ATAD5, AURKB, BUB1, C5orf34, CCNE2, CDC25A, CDCA2, CDCA4, CDK1, CDT1, CENPN, CENPW, CHAF1A, CKAP2L, CKS1B, EXO1, FANCG, FEN1, IQGAP3, KIFC1, KNTC1, KPNA2, LMNB2, LRR1, MAD2L1, MELK, PBK, PCLAF, POC1A, PRC1, PTTG1, RMI2, RRM1, RRM2, SHCBP1, SKA3, TK1, TRAIP, TYMS, UBE2C, UHRF1, WDHD1

Column: 41598_2023_38117_MOESM7_ESM.pdf-4-CCNB2
Caption: (|R| > 0.6, p < 0.01, Supplementary Fig. 1A–C and Additional file 1: Table **S2**)  Supplementary Table S2
Genes (43): BUB1, CCNF, CDC25A, CDC25C, CDCA4, CDK1, CDT1, CENPN, CHAF1A, CHAF1B, CIP2A, CKAP2L, DBF4B, DDIAS, DONSON, FEN1, GMPS, H2AZ1, HMGB2, KIF15, LRR1, LSM12, MAD2L1, MCM7, MELK, MIS18A, NEMP1, PBK, PCLAF, PLK1, POC1A, PTTG1, RACGAP1, RECQL4, RFC4, RRM1, SGO2, SKA3, SPC24, TEDC2, TK1, TOPBP1, ZNF367

Column: 41598_2023_38117_MOESM7_ESM.pdf-4-CCDC141
Caption: (|R| > 0.6, p < 0.01, Supplementary Fig. 1A–C and Additional file 1: Table **S2**)  Supplementary Table S2
Genes (43): CCDC150, CCDC167, CCDC28B, CCDC34, CCDC50, CCDC68, CCDC69, CCDC85A, CCHCR1, CCL23, CCM2L, CCNA2, CCNB1, CCNB2, CCNE1, CCNE2, CCNF, CCT6A, CD36, CD93, CDC20, CDC25A, CDC25C, CDC45, CDC6, CDCA2, CDCA3, CDCA4, CDCA5, CDCA7, CDCA8, CDH19, CDH3, CDH5, CDK1, CDK16, CDK4, CDK5, CDKN1C, CDKN3, CDO1, CDT1, CEBPD

Column: 41598_2023_38117_MOESM7_ESM.pdf-4-CCNE2
Caption: (|R| > 0.6, p < 0.01, Supplementary Fig. 1A–C and Additional file 1: Table **S2**)  Supplementary Table S2
Genes (43): CCNF, CCT2, CCT3, CCT4, CCT6A, CCT7, CCZ1, CD52, CD83, CDC20, CDC25A, CDC25C, CDC45, CDC6, CDC7, CDCA2, CDCA3, CDCA4, CDCA5, CDCA7, CDCA8, CDH5, CDK1, CDK4, CDK5RAP1, CDKN3, CDT1, CEACAM20, CEBPZ, CENPA, CENPE, CENPF, CENPH, CENPI, CENPK, CENPL, CENPM, CENPN, CENPO, CENPW, CEP152, CEP55, CEP72

Column: 41598_2023_38117_MOESM7_ESM.pdf-5-SHCBP1
Caption: (|R| > 0.6, p < 0.01, Supplementary Fig. 1A–C and Additional file 1: Table **S2**)  Supplementary Table S2
Genes (40): ARHGAP11A, ATAD5, AURKB, BLM, C4orf46, C5orf34, CCDC43, CCNE2, CDCA2, CENPW, CKS1B, DNAJC9, EXO1, FAM111B, FANCA, FANCG, FBXO45, GINS3, IQGAP3, KIF18B, KIFC1, KNTC1, KPNA2, LMNB2, PARPBP, PRC1, PRIM1, RMI2, RRM2, SAPCD2, SKA2, SUZ12, TRAIP, TUBB, TYMS, UBE2C, UHRF1, WDHD1, XRCC2, ZWILCH

Column: 41598_2023_38117_MOESM7_ESM.pdf-5-CELF2
Caption: (|R| > 0.6, p < 0.01, Supplementary Fig. 1A–C and Additional file 1: Table **S2**)  Supplementary Table S2
Genes (41): CELSR3, CENPA, CENPE, CENPF, CENPH, CENPI, CENPK, CENPL, CENPM, CENPN, CENPO, CENPU, CENPW, CEP55, CEP85, CERS6, CFD, CFLAR, CHAF1A, CHAF1B, CHD1L, CHEK1, CHEK2, CHRDL1, CKAP2, CKAP2L, CKS1B, CLDN18, CLDN5, CLEC14A, CLEC1A, CLIC3, CLIC5, CLSPN, CLU, CNKSR2, CNN1, CNOT11, CNPY2, CNRIP1, CNTN4

Column: 41598_2023_38117_MOESM7_ESM.pdf-5-CFP
Caption: (|R| > 0.6, p < 0.01, Supplementary Fig. 1A–C and Additional file 1: Table **S2**)  Supplementary Table S2
Genes (42): BLOC1S4, CERT1, CHAC2, CHAF1A, CHAF1B, CHCHD2, CHD9, CHEK1, CHEK2, CHRDL1, CHRM1, CHRNA5, CHTF18, CKAP2, CKAP2L, CKAP5, CKM, CKS1B, CKS2, CLCN2, CLDN12, CLDN18, CLEC3B, CLSPN, CNPY2, COA4, COASY, COPS3, COPS8, COQ3, CORO2B, COX15, COX4I2, COX7A1, CPAMD8, CPSF3, CPSF6, CRBN, CRY2, CSE1L, CSH1, UTP4

Column: 41598_2023_38117_MOESM7_ESM.pdf-6-CNTN6
Caption: (|R| > 0.6, p < 0.01, Supplementary Fig. 1A–C and Additional file 1: Table **S2**)  Supplementary Table S2
Genes (42): COA4, COA6, COA7, COL10A1, COL11A1, COL1A1, COL3A1, COL6A6, CORO2B, COX7A1, CPB2, CPED1, CPSF3, CRABP2, CRBN, CREB3L4, CRIM1, CRTAC1, CRYAB, CSRNP1, CSRP1, CST1, CTHRC1, CTIF, CYBRD1, CYP4B1, CYYR1, DAPK2, DARS2, DCTPP1, DDX5, DENND2A, DENND3, DEPDC1, DEPDC1B, DES, DGKE, DHFR, DLC1, DLGAP5, DNA2, DNAH14

Column: 41598_2023_38117_MOESM7_ESM.pdf-6-CSNK1D
Caption: (|R| > 0.6, p < 0.01, Supplementary Fig. 1A–C and Additional file 1: Table **S2**)  Supplementary Table S2
Genes (43): CSRP1, CST3, CST5, CSTF2, CSTF3, CTHRC1, CTIF, CTPS1, CTSV, CYBRD1, CYC1, CYP27B1, CYP4B1, CYP4Z1, CYS1, DACT3, DAP3, DARS2, DAZAP1, DBF4, DCAF13, DDX11, DDX27, DDX39A, DDX55, DDX56, DEPDC1, DEPDC1B, DES, DHFR, DHX33, DIAPH3, DISP1, DIXDC1, DKC1, DLGAP5, DNA2, DNAJB11, DNAJC9, DNMT1, DONSON, DPEP2, DPH2

Column: 41598_2023_38117_MOESM7_ESM.pdf-7-DNAJC22
Caption: (|R| > 0.6, p < 0.01, Supplementary Fig. 1A–C and Additional file 1: Table **S2**)  Supplementary Table S2
Genes (40): DNAJC27, DNASE1L3, DNMT1, DNMT3B, DNPH1, DOK6, DOLPP1, DPEP2, DPP3, DPP6, DPYSL2, DSCC1, DTL, DTYMK, DUOX1, DUOXA1, E2F1, E2F7, E2F8, EARS2, ECE2, ECSCR, ECT2, EDNRB, EFCAB11, EFCC1, EFEMP1, EFNA3, EFNA4, EGLN3, EIF1, EIF4EBP1, EIF6, ELMO1, EMCN, EML1, EMP1, EMP2, ENC1, EPAS1

Column: 41598_2023_38117_MOESM7_ESM.pdf-7-DPM1
Caption: (|R| > 0.6, p < 0.01, Supplementary Fig. 1A–C and Additional file 1: Table **S2**)  Supplementary Table S2
Genes (42): AGO2, DPY30, DSCC1, DSG2, DSN1, DTL, DTYMK, DUOX1, DUS1L, DUS4L, DUSP26, E2F1, E2F2, E2F3, E2F5, E2F6, E2F7, E2F8, EBNA1BP2, ECE2, ECT2, EDA, EDNRB, EEF1E1, EEF2K, EFTUD2, EIF2S2, EIF3B, EIF3I, EIF4A3, ELN, EME1, EMG1, EMP2, ENO1, ENOPH1, ENTPD7, ENY2, EPN3, EPS15, ERCC6L, SELENOI

Column: 41598_2023_38117_MOESM7_ESM.pdf-8-EPHB2
Caption: (|R| > 0.6, p < 0.01, Supplementary Fig. 1A–C and Additional file 1: Table **S2**)  Supplementary Table S2
Genes (42): ALKAL2, ENTREP1, EPN3, ERCC6L, ERG, ERH, ERO1A, ESAM, ESCO2, ESPL1, ETV4, EXO1, EXOSC4, EZH2, F10, F8, FABP4, FADD, FAM107A, FAM110D, FAM13C, FAM162B, FAM167A, FANCD2, FANCG, FANCI, FASTKD1, FAT3, FBLN5, FBXL5, FCN3, FEN1, FERMT2, FEZ1, FGD5, FGF2, MCRIP2, OTULINL, PIMREG, SACK1A, SELENOI, TENT5B

Column: 41598_2023_38117_MOESM7_ESM.pdf-8-ERO1L
Caption: (|R| > 0.6, p < 0.01, Supplementary Fig. 1A–C and Additional file 1: Table **S2**)  Supplementary Table S2
Genes (42): CEP43, ENTREP1, ERVMER34-1, ESAM, ESCO2, ESPL1, EXO1, EXOSC1, EXOSC5, EXTL3, EZH2, F11, FAM107A, FAM111B, FAM91A1, FANCA, FANCB, FANCD2, FANCG, FANCI, FARSB, FBLN5, FBXO22, FBXO5, FCER1A, FEN1, FGD5, FGF11, FHL5, FIGNL1, FKBP4, FMO2, FOLR3, MTFR2, PIMREG, RUMY1, RUMY4, SACK1D, TASOR2, TIMCC, TSLIG3A, VEGFD

Column: 41598_2023_38117_MOESM7_ESM.pdf-9-FGR
Caption: (|R| > 0.6, p < 0.01, Supplementary Fig. 1A–C and Additional file 1: Table **S2**)  Supplementary Table S2
Genes (42): FHL1, FHL5, FIBIN, FIGNL1, FILIP1, FKBP3, FKBPL, FLAD1, FLT4, FMO2, FOXF1, FOXF2, FOXM1, FOXO1, FRMD3, FRMD4B, FRMD5, FRY, FUT2, FUT8, FXYD1, FXYD6, FYN, FZD4, GAB2, GABARAPL1, GADD45B, GALNT14, GALNT18, GALNT6, GALNT7, GAPDH, GAS6, GATA2, GCNT3, GDF10, GEMIN6, GFOD1, GFRA1, GGCT, GHR, MRM2

Column: 41598_2023_38117_MOESM7_ESM.pdf-9-FOXF1
Caption: (|R| > 0.6, p < 0.01, Supplementary Fig. 1A–C and Additional file 1: Table **S2**)  Supplementary Table S2
Genes (42): FOXK2, FOXM1, FOXRED1, FRMD5, FXYD1, FXYD6, G2E3, GABPB1, GAPDH, GAR1, GART, GATC, GDF10, GEMIN6, GEN1, GFM1, GGA2, GGCT, GGH, GINS1, GINS2, GINS4, GJC2, GKN2, GLRX3, GMCL1, GMNN, GMPS, GNL2, GNL3, GOLT1B, GORASP2, GPD1, GPIHBP1, GPM6A, GPN1, GPR146, GPR162, GPR19, HASPIN, MRM2, SLC52A2

Column: 41598_2023_38117_MOESM7_ESM.pdf-10-GIMAP1
Caption: (|R| > 0.6, p < 0.01, Supplementary Fig. 1A–C and Additional file 1: Table **S2**)  Supplementary Table S2
Genes (43): ADGRD1, GIMAP6, GIMAP7, GIMAP8, GINS1, GINS2, GINS3, GINS4, GJB2, GKN2, GMNN, GNAQ, GNG11, GOLM1, GPC3, GPD1, GPI, GPIHBP1, GPM6A, GPM6B, GPR146, GPRASP1, GPRC5A, GPT2, GPX3, GREM1, GRIA1, GRK5, GSS, GSTM5, GTF3C6, GTSE1, GUCY1A2, GYPC, H2BC5, HBB, HECW2, HEG1, HELLS, HES6, HHIP, HIGD1B, LARGE2
